Source: Rummagene, which extracts columns of genes from supplementary tables. Genes are given as human symbols even where the study used another organism, and not in the table's order.

Genes (78): PDK2, SPHK1, MAPK14, PIK3CA, MAP2K1, KDR, PRKCB, CDK1, MAPK7, NTRK1, FLT1, ERBB2, TEK, PDGFRB, ALK, AKT1, PIK3CG, CSF1R, CERS1, PIK3CD, PTK2, TGFB1, ATM, PAK4, AURKA, TYK2, PIM1, JAK1, WEE1, ABL1, EGFR, MTOR, JAK3, KIT, PDGFRA, SUCNR1, BMPR1A, ROCK1, IKBKB, VEGFA, NFKB1, AURKB, BTK, PRKCA, CAMK2A, RPS6KA1, CSNK1A1, IRAK1, GSK3B, SGK1, CDK4, MAPK11, PRKDC, MAPKAPK2, ROCK2, SYK, MET, PLK1, LIMK1, TNK2, LCK, JAK2, PDPK1, RPS6KB1, CDK2, CHEK2, ATR, FCGR1A, ITK, RASAL1, BRAF, MAPK8, DDR1, SRC, MAP3K5, CHEK1, MAP3K8, TGFBR1
Column: pnas.2602240123.sd01.xlsx-Full_Dataset-Gene_Symbol

Genes (216): TNK2, BRAF, MAP2K6, EPHA6, NEK2, TESK2, SRPK1, FER, DCLK2, LYN, TAOK1, DSTYK, PTK6, PTK2B, ROCK2, GRK1, CLK3, FGFR4, LIMK1, TEC, PAK1, EPHA2, EPHB2, RAF1, TTBK2, CAMK1D, STK26, GSK3B, DYRK2, FGFR2, NEK6, NEK4, DMPK, MKNK2, EPHB3, FGFR3, MAP3K3, CAMK4, RIPK4, HIPK4, GRK7, CHEK1, DYRK3, MAP2K4, DDR2, MAST3, PHKG1, NIM1K, PRKX, CAMK2D, ROCK1, PRKACB, RPS6KA1, HIPK2, TLK2, TSSK2, MAPK9, CHEK2, MARK1, TNIK, GRK3, MAK, NEK3, GSK3A, MAPK8, HIPK3, MAPK10, NEK1, SIK2, CSF1R, SRMS, BRSK1, RPS6KA3, PAK3, MAP2K7, MASTL, VRK2, MAP3K21, SRPK2, EPHA7, PAK6, MARK4, SGK1, NEK5, EPHB4, SBK1, PAK4, AKT1, BLK, CSNK1G2, CAMK2G, PLK1, PIM1, LIMK2, RPS6KA2, FGR, PLK3, INSR, ABL1, MAPKAPK3, MAPK3, TLK1, PAK2, CAMKK2, CLK1, PASK, STK33, WNK3, TESK1, NTRK2, GRK6, MYLK3, TXK, MARK3, MAP3K6, SNRK, MKNK1, AKT2, VRK1, HASPIN, DCLK1, NTRK1, MELK, PRKCG, LATS2, FGFR1, MYLK4, LRRK2, CAMK1G, CAMK2A, WNK2, SIK3, PIM3, TBK1, TTBK1, MAP2K3, FYN, LATS1, PRKCD, EPHB1, EPHA3, TYK2, ALK, EPHA5, EGFR, PLK2, MAP2K1, BMPR2, PHKG2, PAK5, MYO3A, STK11, PRKCA, SYK, NEK11, IRAK4, PIM2, NLK, LCK, AKT3, HIPK1, MAP2K2, CDC42BPG, DYRK1B, CAMK2B, JAK1, NTRK3, MAP2K5, EPHA1, IGF1R, RET, EPHA8, ULK2, HCK, ARAF, DAPK1, BRSK2, EPHA4, DDR1, RPS6KA6, GRK4, GRK5, MYO3B, JAK2, SIK1, CLK2, ULK1, CLK4, MUSK, DYRK4, SGK2, IRAK1, ITK, PDGFRA, ULK3, STK16, CSNK2A2, NEK9, JAK3, TGFBR2, CAMKK1, MAP3K1, BTK, TNK1, GRK2, FLT3, CSK, AXL, MAPKAPK2, MAP3K2, KSR2, NEK7, WNK1, ZAP70, RIPK2, DAPK2
Column: pnas.2602240123.sd02.xlsx-NCGC-6782-Kinase

Genes (198): MAP3K20, CDK8, STK11, HKDC1, GAK, AURKA, CDK10, CDK11B, MYO3A, MAP2K4, MARK2, SIK3, STK38, PDPK1, MAP4K3, MARK3, STK32C, NMRK1, MAPK3, AXL, TLK2, TKFC, NEK9, PRKD2, MAP3K6, AAK1, MAP3K11, MAPKAPK2, HK1, LYN, MAP4K2, CSK, MAST2, ALDH18A1, STK24, BRSK2, MET, BCKDK, MAP3K5, LATS1, PKN1, EPHB4, MAPK8, TAOK1, PRKD3, INSR, ADK, MAP4K4, PRKCI, CDK17, CAMK4, TAOK2, TP53RK, SRPK2, CAMK2D, TLK1, MAST4, CSNK1G2, MAP2K6, GALK1, EIF2AK2, SNRK, STK26, CDK14, RPS6KB1, CDK9, MAP3K1, DCLK3, EGFR, PRKACA, PKN2, NEK3, NEK8, EPHA2, MAPK1, SLK, PRKAA1, MAP2K7, PTK2, NLK, TTK, CHEK1, ILK, PI4KA, STK3, PI4KB, IRAK4, NEK2, AURKB, CAMKK1, YES1, RIOK1, CSNK1A1, PRPS2, MAP3K15, CLP1, PRKDC, TESK1, CAMK2B, STK38L, PDXK, DCK, EIF2AK4, CAMK1, CSNK2A1, EEF2K, NUAK1, NEK4, CDK12, NEK7, MAP2K2, AGK, CAMKK2, ULK3, CASK, NME2, AKT1, PAK4, ABL1, CHUK, SIK2, PASK, MELK, BRAF, PMVK, NAGK, GSK3B, HK2, RPS6KB2, UCK2, RPS6KA3, RPS6KC1, SGK3, NUAK2, NME1, MAP2K3, PGK1, RPS6KA6, VRK1, MAP3K4, TBK1, ATR, NEK1, CDK1, MARK4, STK10, CSNK1G3, ROCK1, PRKAA2, AKT2, MAP4K5, MTOR, MAST3, BMPR1B, SRPK1, CSNK1D, MAP3K2, TEC, SYK, OXSR1, MARK1, PRPS1, CDK2, TAOK3, CSNK2A2, CDK20, MAP3K3, EIF2AK3, EPHA7, GSK3A, PLK1, PRKD1, CDK13, CAMK2G, IPMK, CAMK1D, IKBKB, MAP3K7, CDK16, RPS6KA1, MASTL, ERN1, CDK5, RBKS, TYRO3, PNKP, CHEK2, MAPK14, SMG1, CDC7, FRK, CDK7, RPS6KA5, COASY, FER, STK4, WNK1, PHKG2
Column: pnas.2602240123.sd03.xlsx-Hek293_Kinome_Profiling-Entry_Name

Genes (11): CDC7, GSK3A, PKN2, CDK10, PRKD3, ROCK1, CDK8, LATS1, GSK3B, PRKAA1, PRKAA2
Column: pnas.2602240123.sd03.xlsx-Hek293_Kinome_Profiling-Unnamed_10

Paper: PMC13752337
